Paper: PMC10243915 (part 2 of 17)
Source: Rummagene, which extracts columns of genes from supplementary tables. Genes are given as human symbols even where the study used another organism, and not in the table's order.

Column: uxad037_suppl_supplementary_table_s1b-table_s3b.pdf-52-ELMSAN1
Caption: response to symbionts, defense response to viruses, and transcription coregulator activity (Fig. 1C–F and **Supplementary Table S2**)  Click here for additional data file
Genes (38): DUS1L, RSRP1, CUL7, CPNE2, FEN1, SLC25A32, MMP14, PIP4K2B, E2F4, KRABD4, KDM5A, MYSM1, OXSM, LRP11, TDG, SIGLEC1, ZNF124, SNRNP200, F11R, GSR, SPTSSA, ABCB10, CCDC13, MFSD12, MTMR12, ZNF383, SMIM15, CASZ1, R3HDM2, RHEB, BDP1, KIF19, GAB1, MECP2, MTLN, PRIMPOL, NAPB, HAVCR2

Column: uxad037_suppl_supplementary_table_s1b-table_s3b.pdf-53-FLJ42627
Caption: response to symbionts, defense response to viruses, and transcription coregulator activity (Fig. 1C–F and **Supplementary Table S2**)  Click here for additional data file
Genes (40): CAMK2D, HDAC9, DYNLT1, BZW1, PLEKHA3, ZSCAN18, CHRNB2, ELMOD2, FASTK, IQCB1, OBP2B, CIAO1, SAYSD1, FTSJ3, CEBPG, TMEM8B, PTS, USP33, HIF3A, DLGAP4, PRB1, CYB5R3, NAP1L2, STK4, PPP4R2, WDR5B, CEP44, PIWIL4, NDUFB1, LSM10, NPM2, SH2D1A, DCAF8, SLC38A7, CRADD, UTRN, DORIP1, HSP90AB1, NUDT5, TMEM42

Column: uxad037_suppl_supplementary_table_s1b-table_s3b.pdf-54-ZNF615
Caption: response to symbionts, defense response to viruses, and transcription coregulator activity (Fig. 1C–F and **Supplementary Table S2**)  Click here for additional data file
Genes (38): LMBRD2, IFT43, BCAP31, DMBT1, PTPN2, ZMAT1, MTM1, PLCG2, KIAA1958, XAF1, CIAPIN1, HDGFL2, XKR8, GXYLT1, TTI1, ANAPC16, ZNHIT1, SLC44A2, IFT25, RIOK2, SART1, ISCA2, SLC17A9, LILRA4, EIF5A2, TMEM237, NOL6, TTC7A, ASPNAT, ADGRE5, EVC, CIAO3, TNFAIP6, AHI1, COX7A2L, GOPC, PHKG2, ZNF630

Column: uxad037_suppl_supplementary_table_s1b-table_s3b.pdf-55-CCDC3
Caption: response to symbionts, defense response to viruses, and transcription coregulator activity (Fig. 1C–F and **Supplementary Table S2**)  Click here for additional data file
Genes (38): PGPEP1, LRP1, POU5F1B, SPTLC1, CLN5, PPIP5K2, ZNF117, GAS6, ABHD11, SRF, ARFGEF2, CARMIL3, IPO9, ABHD17C, WDR53, GEMIN4, DHX30, CORO1A, GBP5, TMEM37, NUS1, ZNF564, LDB1, FAU, FBXO21, CCNT2, FSAF1, RAB10, TBC1D32, ATAD1, DDX42, TRMT1L, CYP3A4, ASB13, TMEM222, RALA, GPR39, SDHAF3

Column: uxad037_suppl_supplementary_table_s1b-table_s3b.pdf-56-EIF3B
Caption: response to symbionts, defense response to viruses, and transcription coregulator activity (Fig. 1C–F and **Supplementary Table S2**)  Click here for additional data file
Genes (37): ZBTB21, FMC1, MRPL39, RCN2, NPB, PM20D2, DAXX, SEPTIN10, ARHGAP9, ACOT9, CLDN15, RNF217, COG8, SIL1, PHF13, SLC10A7, RTRAF, SH3PXD2A, HYCC1, ZC3H8, HMMR, BET1, GAMT, ADRM1, SLC19A2, RAPH1, PAXBP1, INTS9, MARVELD1, TMEM62, ARMC7, SNRPD1, INSIG2, SPAG16, DIP2C, INSIG1, ANKRD22

Column: uxad037_suppl_supplementary_table_s1b-table_s3b.pdf-57-SEPT5-GP1BB
Caption: response to symbionts, defense response to viruses, and transcription coregulator activity (Fig. 1C–F and **Supplementary Table S2**)  Click here for additional data file
Genes (40): SLC9A9, RHOD, SLC39A5, HACD2, ZFP69, MRPS33, TIMM17A, SLF2, BBS12, SCAMP3, ACTR10, ZNF669, C11orf58, PHB1, TTC31, CAAP1, IKBKE, STAT3, RARG, METAP2, ZNF765, NT5C3A, CORO7, USP4, SEC31B, NDUFAF8, CYGB, KLHL20, LASP1, PIBF1, EIF4A3, ATG13, TERF2, ZNF84, LSM5, PRX, ARHGEF1, HTR6, TAGLN2, GPAA1

Column: uxad037_suppl_supplementary_table_s1b-table_s3b.pdf-58-SRD5A1
Caption: response to symbionts, defense response to viruses, and transcription coregulator activity (Fig. 1C–F and **Supplementary Table S2**)  Click here for additional data file
Genes (38): CRAMP1, FSTL3, ZFP1, MPST, RXRB, SERPING1, WDPCP, PEX3, PPIL2, SNRPB2, RBAK, RPAP3, GNPDA2, SPARC, TRPV6, MID2, KLHL21, SEC24A, CNEP1R1, MAPKBP1, MAST2, MCM3AP, PLEKHG3, DPH2, NBL1, ATAD2, SREBF1, TRIM59, RPS21, M6PR, BROX, RPS19BP1, MUL1, EIF2S2, SLC29A1, FCGR2B, C2orf68, PRKAR1B

Column: uxad037_suppl_supplementary_table_s1b-table_s3b.pdf-59-UBL4A
Caption: response to symbionts, defense response to viruses, and transcription coregulator activity (Fig. 1C–F and **Supplementary Table S2**)  Click here for additional data file
Genes (38): ACADM, KRCC1, METTL18, PMPCA, CLIC2, IL16, CCP110, DDX18, LAMTOR5, DNAJC5, MCOLN2, IFFO2, BCAN, SH3BP1, FUNDC1, DHX8, MIER2, ABR, MKNK2, FHL3, LACTB2, FOXN4, P4HB, LAMP3, MYO1F, SP140, REXO2, TBC1D9B, DNA2, AACS, SELPLG, ZNF445, INPP5D, SAFB2, PSAT1, N4BP2, ALG10, FBXL5

Column: uxad037_suppl_supplementary_table_s1b-table_s3b.pdf-60-CNIH1
Caption: response to symbionts, defense response to viruses, and transcription coregulator activity (Fig. 1C–F and **Supplementary Table S2**)  Click here for additional data file
Genes (38): EID1, RAB29, GAPT, SAAL1, INTS11, RAB6B, SIRAL1, CCND3, LRRC47, TNFRSF10A, TRRAP, ZNF571, PDSS2, FAM193B, ZNF644, SETD5, LMNA, KIF3A, TXN, SLC25A23, ZBED8L, TXNRD2, LATS2, NMRK1, TUBA1A, KDM3B, IL13, RNF126, CACNB1, ATP1B1, RPP40, ATP5PD, DYNLT3, TAF1C, APIP, NUP35, FBXL12, ATP5IF1

Column: uxad037_suppl_supplementary_table_s1b-table_s3b.pdf-61-BEST1
Caption: response to symbionts, defense response to viruses, and transcription coregulator activity (Fig. 1C–F and **Supplementary Table S2**)  Click here for additional data file
Genes (40): ZNF569, ANKRD46, TMEM200A, CDIPT, JAM3, KLHDC1, FOXP1, PAN2, CD226, CES4A, MRPS30, RYK, SNN, GSE1, ADAM10, ZFC3H1, NDUFAF5, ZNF432, STIM1, MT1X, CEP55, PAF1, NDUFB5, BRK1, IFITM1, RASSF5, BAZ1B, RPL41, MAN2B2, RWDD4, SNX13, CAPS2, TUBA1B, WDFY2, GPT, KLHL25, RELL1, MGST3, CGGBP1, INTS2

Column: uxad037_suppl_supplementary_table_s1b-table_s3b.pdf-62-NIN
Caption: response to symbionts, defense response to viruses, and transcription coregulator activity (Fig. 1C–F and **Supplementary Table S2**)  Click here for additional data file
Genes (40): CHPF2, SLC26A11, KDM6B, NKIRAS1, SART3, ACTR1A, KLHL24, IFT74, GRB2, NOL8, NF2, NEK2, RBPJ, MCUB, ZNF358, TMED5, DPP9, TMPRSS5, LRRK2, CSGALNACT2, STAG2, CDCA7, BDH2, SPTAN1, TJAP1, HS2ST1, RUSF1, TMOD2, PHIP, MORF4L2, HYI, SSRP1, PRRX2, AP1AR, REEP4, FAM120B, ATP2C1, NABP2, SSTR3, LCP1

Column: uxad037_suppl_supplementary_table_s1b-table_s3b.pdf-63-PELP1
Caption: response to symbionts, defense response to viruses, and transcription coregulator activity (Fig. 1C–F and **Supplementary Table S2**)  Click here for additional data file
Genes (39): ITGB1, DNTTIP2, KCNAB2, S100A1, CHP1, CCL2, RFC4, ANKS1A, CEP290, NCKIPSD, MFF, SGSM3, PGM1, TRIM37, BATF2, MAP3K13, ASIC4, AKAP1, ZGRF1, MTMR3, ZNF107, SEMA4A, TUB, MTERF1, MRPL42, PRMT2, TACC3, ZNF843, PRPF38B, MSR1, CCT6B, EHBP1L1, ENG, DEDD2, ZNF813, RAD9A, FDX1, SP1, CD40

Column: uxad037_suppl_supplementary_table_s1b-table_s3b.pdf-64-NFKBIB
Caption: response to symbionts, defense response to viruses, and transcription coregulator activity (Fig. 1C–F and **Supplementary Table S2**)  Click here for additional data file
Genes (40): LTN1, TMEM184B, KBTBD3, RBMS2, FASTKD1, PGF, FAM229A, RGMB, TRMT61B, TAS2R14, TGFBR1, C17orf75, SLC29A2, ABHD17B, ERN1, CD47, ABI1, CASP9, CARD11, ATG9A, NUP188, SUPT3H, HDAC7, SUCLA2, MAP9, GATB, PIK3IP1, GPS2, ZC3H14, DRD2, GTSF1, RBM7, DPAGT1, PADI1, DRAM1, AVIL, COX17, IGBP1, PPTC7, MEGF6

Column: uxad037_suppl_supplementary_table_s1b-table_s3b.pdf-65-TOM1L2
Caption: response to symbionts, defense response to viruses, and transcription coregulator activity (Fig. 1C–F and **Supplementary Table S2**)  Click here for additional data file
Genes (37): PI4KB, PGAP6, SZRD1, SENP8, PPP6R3, CCDC126, KLK4, GALC, CDC14B, GRWD1, OAS3, MICAL2, PLRG1, SRM, BOLA1, RPS6KC1, TEPSIN, BCORL1, OPN3, MBD3, DPF2, RPL7, LSM8, GPR171, TMEM170B, CD27, COL20A1, PTPA, BEX2, ZNF160, SNW1, FLNA, DGKH, CCL8, CAMKV, CTDSPL, NHERF1

Column: uxad037_suppl_supplementary_table_s1b-table_s3b.pdf-66-NME3
Caption: response to symbionts, defense response to viruses, and transcription coregulator activity (Fig. 1C–F and **Supplementary Table S2**)  Click here for additional data file
Genes (40): ATP5PO, KANSL3, KMT2B, PLXNA1, REPS1, PHF6, WDR77, ZXDA, GOLM2, CLCN7, SGF29, RNF212, KLHL18, MED7, LARS1, MUC3A, CYTH3, EZH1, RASGRP3, ZNF570, OSBPL7, AP1S2, OXA1L, JOSD1, HDAC10, SLC39A10, NUP58, USP1, HECTD2, SF1, RAP1GAP2, LCORL, DHFR2, LYST, SLC27A1, APPBP2, OPA1, CUTC, ITGAX, PBXIP1

Column: uxad037_suppl_supplementary_table_s1b-table_s3b.pdf-67-MFSD10
Caption: response to symbionts, defense response to viruses, and transcription coregulator activity (Fig. 1C–F and **Supplementary Table S2**)  Click here for additional data file
Genes (34): CALCOCO1, TBCCD1, IDH3B, TRMT2B, EXTL3, TRIM5, TMCO6, CCDC40, GCNT7, PHF2, MSH2, TSR2, SLC25A3, DUSP15, STMN4, CTSF, CACNG1, INTS12, SPOPL, RFC5, PLEKHA8, POGK, PIGS, CASP7, TIMP2, NHLRC2, MTSS1, MRPS22, POLR3H, FXYD5, WSB1, AGAP3, ZNF562, ATP6V1D

Column: uxad037_suppl_supplementary_table_s1b-table_s3b.pdf-68-ITPR1
Caption: response to symbionts, defense response to viruses, and transcription coregulator activity (Fig. 1C–F and **Supplementary Table S2**)  Click here for additional data file
Genes (39): ZDHHC5, SNRPC, GGT1, DDHD1, PSMD1, PACS2, ZNF346, CLEC2B, ZNF624, C11orf71, ARFGAP1, KCTD20, PRCD, SPRED1, KYAT1, FLNC, RAB3D, FAM53B, ARL2, TMEM41A, DEF8, CHD7, GABPB1, MPL, IQCN, TRIM31, GFOD1, LZTS1, GFM2, LMO7, ARID5B, MPZL1, PDZD11, PVR, MEST, MT2A, ZNF721, OAS2, SPCS2

Column: uxad037_suppl_supplementary_table_s1b-table_s3b.pdf-69-STAM2
Caption: response to symbionts, defense response to viruses, and transcription coregulator activity (Fig. 1C–F and **Supplementary Table S2**)  Click here for additional data file
Genes (38): RERE, ZNF367, AIMP1, POLR1A, LATS1, HDIP1, LDLRAP1, KCNK16, MMP19, MOB4, ZNF32, RMI1, EFNA1, DEPDC5, EDAR, C1QA, INHA, TLR7, ANGEL2, GLMN, VIL1, ATP11B, ULK1, FMNL3, SDHAF4, ZFAND4, SUN2, ZBTB6, MPRIP, RCC1L, GUCY1A1, ELAC2, FIBCD1, ZNF426, PTDSS2, ZNF254, LIX1L, PDS5B

Column: uxad037_suppl_supplementary_table_s1b-table_s3b.pdf-70-ZNF747
Caption: response to symbionts, defense response to viruses, and transcription coregulator activity (Fig. 1C–F and **Supplementary Table S2**)  Click here for additional data file
Genes (38): RAB24, LGI4, ATP2A2, PRKAG1, ITSN2, HVCN1, MORN2, CXCL11, COX6C, PIK3C2A, PPCS, PTPN23, DNAJA3, CHST14, ZNF317, FBLN2, IL17C, ANKMY2, CCDC152, EFNA3, C8orf74, SEPHS2, UNC13D, ADIPOR2, TBXT, PAPOLA, WDR36, KCTD3, BOLA2, HECTD3, MORC2, FGD3, HDAC5, PTPRC, DUS2, PANK4, FANCI, DCAF13

Column: uxad037_suppl_supplementary_table_s1b-table_s3b.pdf-71-SAMD8
Caption: response to symbionts, defense response to viruses, and transcription coregulator activity (Fig. 1C–F and **Supplementary Table S2**)  Click here for additional data file
Genes (36): ANTXR2, PPA1, PDIA2, PACC1, RAP1B, D2HGDH, PFKL, RNF138, LLPH, SAE1, TBC1D22B, SCARB2, SYCP2, DLGAP5, PANX2, YWHAB, LONP1, MGLL, SEC61G, IFI35, ANO7, MTRR, COA8, POLK, ABITRAM, TNNI3K, EPAS1, TUBA1C, SCAMP1, UNC45A, GNL3, HPCAL1, RCOR3, NUF2, TMPRSS6, AGPAT1

Column: uxad037_suppl_supplementary_table_s1b-table_s3b.pdf-72-SH3GL1
Caption: response to symbionts, defense response to viruses, and transcription coregulator activity (Fig. 1C–F and **Supplementary Table S2**)  Click here for additional data file
Genes (37): CENPC, KNSTRN, GPR20, CTBP1, CCDC167, PTPRJ, SP8, SHC1, ATP5MG, STK40, OLA1, ABRACL, VDR, GNGT2, TRAF3IP2, PLA2G4F, PPP6R2, ADGRE3, HEY2, MYL7, RBL1, H4C11, WFDC2, PLAAT4, RBM6, OSTC, KIF7, ATIC, BOD1, CYLD, SNAI1, CRACR2A, POM121L12, TBXAS1, HMX1, SLC35F5, ZNF710

Column: uxad037_suppl_supplementary_table_s1b-table_s3b.pdf-73-PSPH
Caption: response to symbionts, defense response to viruses, and transcription coregulator activity (Fig. 1C–F and **Supplementary Table S2**)  Click here for additional data file
Genes (41): LMBR1L, UVSSA, FBXO3, BAZ2A, LRRC58, RAC1, CNIH4, RHEBL1, MAF, PPP6R1, CCDC191, COQ8B, PRDX1, PXN, RPL34, TUBGCP4, VMP1, OSBPL5, XPO1, SLC25A24, TP53BP1, RNASE4, MRE11, RAB33B, VPS8, HNRNPU, RTL6, UBE2H, SCRIB, HLA-DRA, NR2F2, LUC7L3, MRI1, MZF1, MRPL41, ATG4C, ROBO3, H2AX, LIG4, SYNPO, BATF

Column: uxad037_suppl_supplementary_table_s1b-table_s3b.pdf-74-GALNT2
Caption: response to symbionts, defense response to viruses, and transcription coregulator activity (Fig. 1C–F and **Supplementary Table S2**)  Click here for additional data file
Genes (38): OR10H1, NPR1, APP, NUP54, C1QTNF1, ABCC3, CTNNA1, KLF2, CLASP2, PBDC1, TANC2, SEC61A1, ATP5PB, SLC25A45, HSBP1, NUDC, AGMAT, HEATR1, PARD3, RBM23, DHRS9, XPC, B3GNT3, INPPL1, FRA10AC1, GAPDH, P4HA1, PCM1, USP6NL, U2AF2, EPHA2, ACVR2A, DMTF1, TENT4A, SIRT6, GALNT3, SETX, SYTL3

Column: uxad037_suppl_supplementary_table_s1b-table_s3b.pdf-75-MT1HL1
Caption: response to symbionts, defense response to viruses, and transcription coregulator activity (Fig. 1C–F and **Supplementary Table S2**)  Click here for additional data file
Genes (40): ARMCX5, MIS12, ARHGAP33, CDKN2AIP, NEU3, ZNF611, EFCAB14, THEMIS2, SFXN2, TMPO, TBC1D25, SMYD5, CCDC71L, ELP1, GTF2B, USP45, FKBP4, VPS50, PPP3CC, ARID3A, SUMF2, CLK1, PHF20, SLC38A1, NOVA2, TAF15, ADGRL1, GOLPH3L, H1-2, IRF2BPL, MAPKAPK2, VTA1, SFN, HCCS, EPB41, GDF11, CEP41, SARNP, ZNF235, HORMAD1

Column: uxad037_suppl_supplementary_table_s1b-table_s3b.pdf-76-RALY
Caption: response to symbionts, defense response to viruses, and transcription coregulator activity (Fig. 1C–F and **Supplementary Table S2**)  Click here for additional data file
Genes (37): GCC1, FZR1, OASL, VPS37B, CDK13, RAB17, TRIM44, CUL9, SNU13, TAX1BP1, RPA4, SRCAP, POLD2, GOSR1, TASP1, MT1E, XPNPEP3, TATDN3, UBAP2L, APBB1IP, HESX1, H1-7, INTS4, KCTD10, ZC3H12D, ZNF322, PTAR1, AGPAT5, ARHGAP25, TBC1D12, POLE2, TMEM168, YPEL5, GBA2, GASK1B, ST8SIA4, RHOU

Column: uxad037_suppl_supplementary_table_s1b-table_s3b.pdf-77-LPAR2
Caption: response to symbionts, defense response to viruses, and transcription coregulator activity (Fig. 1C–F and **Supplementary Table S2**)  Click here for additional data file
Genes (39): EIF2S3, CDH22, ZFAND2A, PGD, DDOST, ZNF670, CCNE2, SLC17A7, ZNF597, IGFBP3, CHST10, XYLT2, ITGA5, HK1, SNAP29, ARHGEF18, MPP2, PLCG1, ATOX1, LIMS2, EMC6, LRRC32, PIK3R5, AAK1, SLC19A1, DONSON, VPS51, MAP3K2, DCTN4, UBE2V2, ST6GAL1, TXNDC2, CAMK2N2, TSEN54, CNOT4, TRUB1, FAM216A, ECE2, FRMD8

Column: uxad037_suppl_supplementary_table_s1b-table_s3b.pdf-78-LOC101929054
Caption: response to symbionts, defense response to viruses, and transcription coregulator activity (Fig. 1C–F and **Supplementary Table S2**)  Click here for additional data file
Genes (38): THOC2, BCL10, ROCK1, CENPK, MRPL48, ARHGAP18, SPATA2, RUSC2, ADNP2, NPPA, ZNF404, UFL1, HAX1, TFDP2, MORN1, SLFNL1, POLR3A, NME1, PLEC, CCDC6, TNF, BTN2A2, CARD8, NCAPD2, ZNF175, DYM, TCP11L2, SOCS6, KMT2D, PTRH2, VIM, UNC5B, ATP6V1A, SLC24A3, LTAP1, YJU2B, IVD, ELAVL1

Column: uxad037_suppl_supplementary_table_s1b-table_s3b.pdf-79-GLIPR1L1
Caption: response to symbionts, defense response to viruses, and transcription coregulator activity (Fig. 1C–F and **Supplementary Table S2**)  Click here for additional data file
Genes (39): DHX57, IL6R, ACTL6B, RNF40, ZNF584, SREK1IP1, DLK2, SOX12, RAD51C, CDK1, SUGP1, PRPSAP1, CBR1, PHRF1, DIPK2A, FHOD1, MMAA, BNIP2, SNTA1, SMARCA5, IMPACT, SLC5A6, RANBP6, HEBP2, SLC12A2, BBS1, GLOD5, VCPKMT, IDS, PLD2, AP5M1, MT1H, HPX, CCKAR, NCSTN, EMC1, CMBL, IMMT, NUCKS1

Column: uxad037_suppl_supplementary_table_s1b-table_s3b.pdf-80-SCRN1
Caption: response to symbionts, defense response to viruses, and transcription coregulator activity (Fig. 1C–F and **Supplementary Table S2**)  Click here for additional data file
Genes (37): SPNS2, SLC25A44, NUDT6, ADCY1, NR2C1, HSF2, MLLT1, GZF1, SIPA1, KCNJ5, HGS, SPATA24, CAMK2B, INAFM1, B3GAT3, B4GALT7, VRTN, GCNT1, C1orf198, ZNF546, BAHD1, ZNF135, CPT2, TMEM38B, KCNQ1, ZNF385A, TUBD1, OAF, TTL, SNX25, TOR3A, EMP1, ZC3H18, PPP1CA, MVK, SLC15A2, CLIP4

Column: uxad037_suppl_supplementary_table_s1b-table_s3b.pdf-81-IGSF6
Caption: response to symbionts, defense response to viruses, and transcription coregulator activity (Fig. 1C–F and **Supplementary Table S2**)  Click here for additional data file
Genes (39): IGHMBP2, SMC5, MX1, DALRD3, STRN4, AHCYL2, ACAP1, TIGD2, MPZL2, TIGD3, TMEM132A, RAB36, TPP1, ELL2, CES2, ACSM5, RALGPS2, CUZD1, EPN1, RIOK3, UQCRC1, ZNF420, ATP9B, TMEM43, ANAPC11, TRAF7, PLCD1, GLP1R, ARID1B, H6PD, MOSPD1, C10orf67, VPS26B, SPRING1, KPNA5, ORMDL1, RPL38, F13A1, ZDHHC23

Column: uxad037_suppl_supplementary_table_s1b-table_s3b.pdf-82-MEOX1
Caption: response to symbionts, defense response to viruses, and transcription coregulator activity (Fig. 1C–F and **Supplementary Table S2**)  Click here for additional data file
Genes (38): SALL2, C16orf86, AMZ1, FAM219B, NSL1, PBLD, MDM4, RAB3IL1, PRPF40B, RPUSD1, POLR2E, G6PC3, GRPEL2, VNN2, GZMK, ZNF573, ZNF805, MBTD1, HAUS8, PITPNA, ZBTB7B, CCNC, VWA1, AMIGO1, DNAJA2, TRNAU1AP, ZYX, ACYP1, DYNLL1, STAM, ERCC8, C10orf88, REXO4, MBD2, MED16, OCEL1, CLEC2L, SLC29A4

Column: uxad037_suppl_supplementary_table_s1b-table_s3b.pdf-83-ZNF746
Caption: response to symbionts, defense response to viruses, and transcription coregulator activity (Fig. 1C–F and **Supplementary Table S2**)  Click here for additional data file
Genes (36): CDC37, TRIM8, FOXP4, GPR18, DBN1, DCAF16, FOXJ3, FKTN, CD72, SRGN, NAA35, THBS1, RFESD, CEP83, AK6, ISG20, ACTN2, LRRC43, CUL4B, ZNF680, DCK, PUS3, ZNF764, PRELID3B, RIT1, TNRC6C, CBLL1, ABHD3, SAXO6, PPHLN1, LCOR, NCBP2, KLHL14, DDX41, GTF3C5, RNASET2

Column: uxad037_suppl_supplementary_table_s1b-table_s3b.pdf-84-SPATA20
Caption: response to symbionts, defense response to viruses, and transcription coregulator activity (Fig. 1C–F and **Supplementary Table S2**)  Click here for additional data file
Genes (39): CEP170B, CAVIN1, USO1, PLXND1, MTMR14, PRKCA, SPNS1, HACE1, CAMK2G, DPY19L4, SUV39H1, APOBEC3G, PHACTR4, TSNARE1, WDFY4, ASRGL1, KDELR1, RAB15, MRS2, BCDIN3D, SPDL1, AAMP, SPN, DNAJC10, C1orf35, NATD1, ESPNL, PPRC1, SAMD4B, UBE2T, EGR2, STK3, APC2, TPRKB, ZNF827, NDUFA7, SPPL2A, ILF3, PUS7L

Column: uxad037_suppl_supplementary_table_s1b-table_s3b.pdf-85-ZNF253
Caption: response to symbionts, defense response to viruses, and transcription coregulator activity (Fig. 1C–F and **Supplementary Table S2**)  Click here for additional data file
Genes (38): EXO5, SPSB3, ARHGEF11, MED23, UBE2L6, MRPL52, MRPS31, FAM169A, FOXC2, BCAS2, SELENOS, LYPLA1, MISP, SDHA, MAP2K7, DNM2, RPA1, CNOT8, SANBR, ALKBH3, DEXI, BCKDK, MESP1, EIF4G3, STEAP1, RSRC2, SHFL, APOO, MGAT3, ZNF76, TULP3, PTGS2, PTPRS, G3BP2, CACNG8, MS4A7, LPCAT3, FCGBP

Column: uxad037_suppl_supplementary_table_s1b-table_s3b.pdf-86-DNM3
Caption: response to symbionts, defense response to viruses, and transcription coregulator activity (Fig. 1C–F and **Supplementary Table S2**)  Click here for additional data file
Genes (37): ARL6IP5, RNF181, CLU, MNAT1, ABCA7, SRRM1, NUDCD3, AMT, LILRA5, TGIF2, CD274, FES, OXER1, UBXN2A, FUT4, DDX24, WRAP73, PRKACB, BHLHE40, ITGA8, GSS, MARCKSL1, HNRNPH3, GBP1, MAPT, DVL1, GPRIN3, LSS, SPAG1, ABCA3, BTAF1, ITGA2B, CEP152, USP54, COA4, EXOC7, AKAP17A

Column: uxad037_suppl_supplementary_table_s1b-table_s3b.pdf-87-LOC286437
Caption: response to symbionts, defense response to viruses, and transcription coregulator activity (Fig. 1C–F and **Supplementary Table S2**)  Click here for additional data file
Genes (39): EXOC8, EEFSEC, CACNA2D2, PARD6B, ZNF75A, ATP5F1E, HIVEP3, MAPK1, H4C4, BRF1, RP2, L3MBTL3, MRPL49, TAB2, NUP93, STAT2, NLGN2, CREM, CDX1, EIF2B4, ELL3, KLC1, TMEM242, CHMP2B, CCNP, LYPD6, TRIM11, MPDU1, NIT2, TMEM255A, RBL2, PEX1, TBC1D13, GARIN4, NOP58, EIF2A, CLIC4, RLIG1, SPRYD3

Column: uxad037_suppl_supplementary_table_s1b-table_s3b.pdf-88-WDTC1
Caption: response to symbionts, defense response to viruses, and transcription coregulator activity (Fig. 1C–F and **Supplementary Table S2**)  Click here for additional data file
Genes (39): CCNB1, USP13, WDR20, GTF2A2, NFKBIZ, GCDH, ZBTB43, PDK3, SPATA13, TMEM198, SLC25A34, FXYD3, THADA, S100A16, DUS4L, CD4, ANKRD10, TBC1D1, TXNDC15, MLPH, PRKCB, VAV3, OTOF, AKT1, VPS39, CISD1, STEAP3, SGK1, STT3B, CCDC69, ZCCHC2, DHX58, ACLY, CCDC117, ANKH, RSPH9, DCAF17, CBX6, S100A6

Column: uxad037_suppl_supplementary_table_s1b-table_s3b.pdf-89-TMEM18
Caption: response to symbionts, defense response to viruses, and transcription coregulator activity (Fig. 1C–F and **Supplementary Table S2**)  Click here for additional data file
Genes (38): IARS2, TRAPPC12, COA5, SH2B1, SNX27, CSF3, MAN1C1, SLC26A8, GCC2, MICB, ANPEP, CASP4, VPS25, UGP2, EBAG9, ABCD3, C1QC, SERAC1, KCNH8, OCIAD2, ALAS1, LLGL1, MT1F, FITM1, USP19, KLHL36, DVL2, MYBL1, PSG1, TWF2, ASCC3, GPATCH1, TP53BP2, AGAP2, EXOC6, ATP6V1E1, TMEM268, CCDC90B

Column: uxad037_suppl_supplementary_table_s1b-table_s3b.pdf-90-CREBZF
Caption: response to symbionts, defense response to viruses, and transcription coregulator activity (Fig. 1C–F and **Supplementary Table S2**)  Click here for additional data file
Genes (35): C8B, TXLNB, CAPNS1, CTR9, SLC12A6, OTUD7B, KIF1A, TNFAIP8, ULK2, DNASE2, RBIS, RNPEP, FBXO44, ACSS2, PRXL2A, PARN, ERC1, SLC6A7, POMGNT2, SPR, PDK4, EFNA4, IDI1, PCBP1, TNRC6A, MRGBP, PALM3, NFYA, TLE6, MT1G, DCP2, MAP1A, ZNF443, BTN2A1, FXR2

Column: uxad037_suppl_supplementary_table_s1b-table_s3b.pdf-91-BRIP1
Caption: response to symbionts, defense response to viruses, and transcription coregulator activity (Fig. 1C–F and **Supplementary Table S2**)  Click here for additional data file
Genes (37): RPS10, MOSMO, ZNF581, NDRG2, FAM161B, CSNK1E, ZEB2, HEXA, GMEB1, KCNK6, IZUMO2, MICOS13, GDPD1, MBNL2, ZNF256, LRRC10B, MEF2A, ERF, FERMT3, NIPSNAP1, NOA1, ZNF468, UBE2Q2, KAT2A, MAFG, FMO5, CCNB2, SPINT1, RELA, ATF7IP, KDM5B, ST3GAL2, ITGAE, F3, CCDC92, H4C8, SNRPD2

Column: uxad037_suppl_supplementary_table_s1b-table_s3b.pdf-92-HTT
Caption: response to symbionts, defense response to viruses, and transcription coregulator activity (Fig. 1C–F and **Supplementary Table S2**)  Click here for additional data file
Genes (38): HSP90AA1, BIN2, ATP8A1, ATP13A3, SMCO4, RUFY2, MTFR1, CIMAP1A, SUSD6, ZBED5, ILF2, TXNL1, SYAP1, PSMD9, TPSB2, SLC17A5, DPP8, ZNF174, PCIF1, MOV10, STAT5B, PIGT, CRTC3, ARPC2, BTNL9, EEPD1, OBSCN, H1-6, DDX23, BCAP29, C1QBP, C2orf72, CRYZL1, METTL25, LRBA, KIF9, ZC3H7B, TMEM14B

Column: uxad037_suppl_supplementary_table_s1b-table_s3b.pdf-93-LOC100131541
Caption: response to symbionts, defense response to viruses, and transcription coregulator activity (Fig. 1C–F and **Supplementary Table S2**)  Click here for additional data file
Genes (38): ZBTB10, MMUT, SOCS2, LRRFIP1, UBN2, ACTL6A, SGMS2, POM121, MAP1S, SERINC1, BUB3, GNAS, WNK2, ASMTL, GTF3C3, ZNF555, SH2D3C, TTLL6, GABRR2, TUBB, IL13RA1, C19orf25, NAA10, SF3A3, PPP1R18, TST, DDIT3, PWWP2A, PICK1, PIK3R2, POC1B, GKN2, TOP1, TOR1A, SYK, STIP1, OCLN, MANEA

Column: uxad037_suppl_supplementary_table_s1b-table_s3b.pdf-94-RECQL
Caption: response to symbionts, defense response to viruses, and transcription coregulator activity (Fig. 1C–F and **Supplementary Table S2**)  Click here for additional data file
Genes (36): PLEKHH3, SLC12A4, CD5, SYNGAP1, SDF4, SLCO3A1, IL3RA, IBTK, ZNF629, ATRN, ZDHHC20, MS4A1, STMN3, HAGHL, DDIAS, ST6GALNAC1, ARMC10, ATPAF1, RORC, PEX13, IFI27L2, LURAP1, CARD16, MARF1, USP34, OTUD7A, TMEM14C, FBF1, NEU2, SPTBN4, CHRNB1, CYB5R1, CYBB, TF, RNF2, ZNF200

Column: uxad037_suppl_supplementary_table_s1b-table_s3b.pdf-95-APOC1
Caption: response to symbionts, defense response to viruses, and transcription coregulator activity (Fig. 1C–F and **Supplementary Table S2**)  Click here for additional data file
Genes (37): LPCAT1, DNAJC27, FGA, RNF220, FAM3A, FEM1A, BTBD16, LRRN3, AP3M1, TRIM42, SLC1A2, ZNF302, NUDT16L1, SOD1, ITGA4, SLC35E3, FMNL1, ASPM, ETV7, HMGXB4, NCALD, GBP4, KCNH6, ACO2, STXBP5, EYA2, ZFAND3, NAALADL1, DENND5B, CTNS, CYP4V2, HDAC1, RCBTB2, OVGP1, ARHGEF17, LRRCC1, CFAP97

Column: uxad037_suppl_supplementary_table_s1b-table_s3b.pdf-96-GALNT10
Caption: response to symbionts, defense response to viruses, and transcription coregulator activity (Fig. 1C–F and **Supplementary Table S2**)  Click here for additional data file
Genes (37): ZNF738, GCFC2, SEC23B, LCE1E, IRF3, MED20, ZNF771, FAAP100, NFS1, EFHD1, ALK, DDX31, CD3G, EAF1, MDFIC, DEGS1, TTC32, ORC3, IL2RB, TMEM165, FST, HDDC3, RABL6, IQSEC1, NAT9, DUSP5, TSTD1, ARHGEF2, FAM209B, NACC1, AGO2, NFRKB, C6orf120, ITM2A, COMT, SGPP1, UBE3B

Column: uxad037_suppl_supplementary_table_s1b-table_s3b.pdf-97-SETDB2
Caption: response to symbionts, defense response to viruses, and transcription coregulator activity (Fig. 1C–F and **Supplementary Table S2**)  Click here for additional data file
Genes (41): MAPK15, HDHD2, STX8, DDX1, SLC41A1, FGFR1, FNDC4, TUT1, CCDC43, ACACA, NCK2, PCDH18, BCL6B, PTGES2, SLC25A6, NBAS, MTRES1, IKBKG, SNRNP70, DCAF15, NDUFC1, RAB11FIP3, GPAT4, RNF207, IL11RA, CLEC12B, UBA2, USPL1, VTI1A, BAG6, GIPR, TGFBRAP1, DUSP12, NOB1, WDHD1, HELZ2, ABCF2, CCSAP, MAFK, S100B, HHEX

Column: uxad037_suppl_supplementary_table_s1b-table_s3b.pdf-98-VAPB
Caption: response to symbionts, defense response to viruses, and transcription coregulator activity (Fig. 1C–F and **Supplementary Table S2**)  Click here for additional data file
Genes (38): ENOPH1, MAP2K5, TAS1R1, CARS1, RABGGTB, EGR4, POLR1E, JAZF1, BCAT1, CABLES2, RPAP2, GGH, ARHGAP45, MTMR4, DLEC1, BRCC3, PLEKHA5, PYCR1, GIMAP4, MUC4, LZTR1, SPC24, ZNF558, CLTC, BCL2L14, EMB, PAFAH2, DNMBP, CD99L2, SAMTOR, ZNF766, C12orf76, CWC22, LRRN2, RBM14, CCDC66, OMA1, VPS4A

Column: uxad037_suppl_supplementary_table_s1b-table_s3b.pdf-99-UQCRC2
Caption: response to symbionts, defense response to viruses, and transcription coregulator activity (Fig. 1C–F and **Supplementary Table S2**)  Click here for additional data file
Genes (36): PLCXD1, NOTCH2, SLC48A1, LPGAT1, SDSL, FAM153A, ARMC5, AGAP4, MAP2K1, XRCC4, THUMPD2, WIPF1, USH1C, NOLC1, DYNC2LI1, BHMT, ATP10D, RAPGEF1, SAMD14, P2RY8, TPR, RGS18, METTL5, FCRL2, RRP1, PGM3, MARK2, QPRT, STK16, CLIP3, HNRNPK, NANP, MYO7B, N4BP1, BUB1B, WNT7B

Column: uxad037_suppl_supplementary_table_s1b-table_s3b.pdf-100-S100PBP
Caption: response to symbionts, defense response to viruses, and transcription coregulator activity (Fig. 1C–F and **Supplementary Table S2**)  Click here for additional data file
Genes (38): TOB2, VAC14, RPAP1, HARBI1, CNPY2, HDDC2, CXXC5, TMEM131L, SFI1, ARMC6, TMSB10, RYBP, NLRC3, ALPG, SYPL1, GNB3, GDI1, C5orf22, UBL4B, INTS6L, PTGES, ATF3, SEC61B, SF3A2, MEPE, KPNA2, POLR2H, PLA2G6, LETM1, PLEKHM2, DDB2, RDX, CNOT6L, ATF7IP2, TBC1D10C, GTF2F2, SLC35E1, PARVG

Column: uxad037_suppl_supplementary_table_s1b-table_s3b.pdf-101-NOP14
Caption: response to symbionts, defense response to viruses, and transcription coregulator activity (Fig. 1C–F and **Supplementary Table S2**)  Click here for additional data file
Genes (37): IFNGR1, FIRRM, ATP6V1B2, ZNF544, FBXW12, MYO9A, CCAR1, THAP6, RASA3, STAB1, SLC10A3, ITPR3, TRPC1, NCAPH2, SINHCAF, GRK5, ERVW-1, CD200, SNPH, RHOG, DHX29, STK17B, NDEL1, FAM53C, PPP2CA, TRAM2, ZNF226, GNPDA1, C2orf69, PRR11, CLN3, SERPINA9, MAX, TAPBP, SLC30A4, CEP295, ARID5A

Column: uxad037_suppl_supplementary_table_s1b-table_s3b.pdf-102-EPHB4
Caption: response to symbionts, defense response to viruses, and transcription coregulator activity (Fig. 1C–F and **Supplementary Table S2**)  Click here for additional data file
Genes (37): MSL3, RAN, ATRAID, MAPKAPK5, GPA33, EIF4EBP2, NEK8, PHLDA2, CD1A, GTSE1, CYB5A, ATP2B4, RAB3GAP1, PSTK, PWP2, GORASP2, MOB1B, GJC2, MAT2B, RPL30, PTGER2, FIP1L1, RRAS2, NIP7, CEBPZ, RPN1, CLIC3, NSMCE2, TMED9, CCDC28B, TMEM64, ALG3, SRFBP1, KRT74, CREBL2, TGFBI, MAGEE1

Column: uxad037_suppl_supplementary_table_s1b-table_s3b.pdf-103-ZNF396
Caption: response to symbionts, defense response to viruses, and transcription coregulator activity (Fig. 1C–F and **Supplementary Table S2**)  Click here for additional data file
Genes (37): TNNT1, SLC22A14, ZBTB12, NOL12, YBX2, ATF2, B9D1, NXF1, ZNF33B, USP8, MCM9, ZFP36, C2orf42, ICAM1, FPR3, TMEM33, RELCH, ITGB5, CDK19, CENPN, PEX16, PCSK7, PIGH, AGO4, ZNF232, ZNF585A, IL18R1, PKNOX1, MYOF, PJA2, DYNC1I2, REXO1, FASTKD3, PHC2, USHBP1, TGFB1, SLC27A5

Column: uxad037_suppl_supplementary_table_s1b-table_s3b.pdf-104-KCNS1
Caption: response to symbionts, defense response to viruses, and transcription coregulator activity (Fig. 1C–F and **Supplementary Table S2**)  Click here for additional data file
Genes (39): EIF3E, FAM110A, GRM4, KLHL7, CLK4, MEN1, ABI2, SGTA, DDX19A, NODAL, WDR35, TRIM65, EXPH5, SETDB1, RCC1, RACGAP1, C15orf40, ELMO1, LSG1, KIAA1586, PHC1, ELAPOR1, RIF1, AMDHD1, CEACAM19, ARID3B, ZNF35, PBK, STK11IP, FANCM, MICU1, MPC2, ARF1, TIMP3, USP36, RLN2, KLHL28, ZBTB11, TYMS
